Paper: PMC8349984
Gene lists read by software from the paper's tables and supplementary files (Rummagene). Names were converted to human gene symbols, whatever the organism studied; row order is not kept.

Column: fphys-12-712464.nxml--Gene
Caption: was obtained from the breast muscle tissue of normal and WS-affected 42 days-old broilers (**Table 2**)  Relative expression (fold-change) between normal and WS-affected broilers, respective p values, and expression levels calculated for each groupNormalACTG1CA2CALM2CHST1CSRP3DNASE1L3HDAC1HIF1AMAPK13MYLK2PLIN1RYR2SMAD3TNNC2
Genes (15): ACTG1 CA2 CCN2 CHST1 CSRP3 DNASE1L3 HDAC1 HIF1A MAPK13 MYLK2 PLIN1 RPL30 RYR2 SMAD3 TNNC2

Column: fphys-12-712464.nxml--Genes
Genes (14): ACTG1 CA2 CALM2 CHST1 CSRP3 DNASE1L3 HDAC1 HIF1A MAPK13 MYLK2 PLIN1 RYR2 SMAD3 TNNC2
